Paper: PMC5466729
Source: Rummagene, which extracts columns of genes from supplementary tables. Genes are given as human symbols even where the study used another organism, and not in the table's order.

Column: 12953_2017_119_MOESM3_ESM.xlsx-Known_Proteins_in_Literature-Gene_Names
Caption: drawn from the preceding references listing the details of 67 known, 207 novel and 8**3**  Details of known, novel and disease-associated sheep serum proteins identified by ProteinPilot™ by a searching a composite UniProtKB protein sequence database of Bos taurus, Ovis aries and Capra hircus. This 3-sheet Microsoft Excel file contains the details of 67 known (Known_Proteins_in_Literature), 207 novel (Novel_Proteins) and 83 disease-associated (Disease-Associated_Proteins) serum proteins identified using this composite database. The known proteins are those that have been cited in the literature and also have a confirmed status in UniProtKB. Novel proteins constitute those that previously appeared as predicted and proteins that had hitherto been inferred by homology. Disease-associated proteins refer to proteins that are expressed or alter during pathology in sheep and other species. (XLSX 161 kb)
Genes (43): IGL, APOH, CP, APOB, F2, GSN, C4A, CFH, ECM1, C4BPA, H1-3, JCHAIN, CTSD, COL6A1, AOC3, A1BG, TTR, SELENOP, PKP1, ACTB, TXN, DSC1, IGLL1, GC, IGK, TUBA4A, ALB, THBS4, AZGP1, PLEC, SLC7A4, CD14, SERPIND1, COL6A3, TF, C3, JUP, C8G, APOA4, DSP, CPN2, SMTNL2, CDSN

Column: 12953_2017_119_MOESM3_ESM.xlsx-Novel_Proteins-Gene_Names
Genes (158): ITIH2, CDH13, ITIH3, CDH5, ANPEP, C7, PSMA1, APOD, TGM1, CRP, SPRR3, APOH, C1QB, F9, FETUB, AHSG, C2, SERPINA7, LDHB, APOC3, AMBP, MBL2, ACTC1, PROS1, CFI, PRG4, C5, APOC2, LAP3, CD5L, C8B, APOB, F5, ANKRD31, HELLS, C9, SHANK1, AOC3, SERPINA5, HSPA8, AZGP1, FGG, ECM1, PLVAP, TFRC, C1QA, IGFALS, DSG4, CHI3L1, HGFAC, CLEC3B, APOA4, RBP4, VNN1, C1S, KNG1, FN1, PGAM1, KPRP, ASPRV1, LUM, SERPING1, MASP2, C6, THBS1, SYNE2, FABP5, HPX, AHNAK, PSMA4, H2BC21, LRG1, APOA1, PCOLCE, VTN, AGT, PF4, DSP, HMCN2, KLKB1, ATRN, HABP2, SERPINF1, C8A, A1BG, SELENBP1, VWF, SERPINA6, GC, HRG, HP, CLU, PROC, AFM, C1R, JUP, MAGEE2, SFN, GPLD1, BTD, F10, TGM3, F13A1, PLA2G7, LBP, SHBG, CFH, CFD, SERPINB13, PON1, KIF5C, PEPD, PLTP, SERPIND1, MASP1, IGF2R, SERPINC1, PGLYRP2, FBLN1, ALDOA, KRT38, UBB, LRRC15, SERPINA1, JCHAIN, SOD3, C3, F13B, ITIH4, VCL, GSN, TF, PSMA8, BST1, C1QC, ITIH1, SERPINF2, FGA, CFP, CPN1, F12, APOA2, APOE, CPB2, GABPB2, C4A, VDAC1, CROCC, AOC2, FCGBP, PSMA6, CP, A2M, DSG1, C4BPA, CA2, SERPINA10, PLG

Column: 12953_2017_119_MOESM3_ESM.xlsx-Disease-Associated_Proteins-Gene_Names
Genes (64): F9, PSMA8, CD14, SERPINC1, SERPING1, TXN, CRP, AOC2, HP, A1BG, PSMA1, CTSD, IGFALS, SLC7A4, C1QC, JCHAIN, SERPINB13, IGK, SERPINF2, FETUB, ALDOA, SERPINA10, AHSG, SERPINA6, SERPINF1, LDHB, ITIH1, PLG, PSMA6, F2, FGG, LBP, SERPINA1, IGF2R, TF, GSN, FGA, HPX, ITIH4, THBS1, PF4, ALB, SERPINA7, ITIH2, SERPINA5, APOH, ACTB, KLKB1, CA2, CP, SOD3, AZGP1, SERPIND1, TTR, APOB, C1QA, PSMA4, THBS4, APOA1, APOD, MBL2, APOC2, CPN1, AOC3

Column: 12953_2017_119_MOESM6_ESM.xlsx-349_Bovine_aligned_gene_entries-Mapped_IDs
Caption: to gene ontology (GO) analysis using Protein ANalysis THrough Evolutionary Relationships (PANTHER) classification tool [**6**]  List of 349 bovine aligned gene entries derived from inputting 379 Ovis aries protein data in the PANTHER classification tool. This 2-sheet Microsoft Excel file contains the list of 349 bovine aligned gene entries (349_Bovine_aligned_gene_entries) derived from analysing gene information of 379 serum proteins identified by Mascot (Input_of_379_Ovine_Mascot_IDs) using an Ovis aries UniProtKB database. (XLSX 49 kb)
Genes (333): ITGA6, TUBA4A, MYO1B, TTC28, C8B, CHI3L1, XPO1, APOF, ADIPOQ, PLTP, OTOF, MBL2, TBC1D32, PIGR, SERPINA1, CFI, VPS9D1, CCAR2, CRP, NOX1, C1R, CWC22, TMEM62, PLA2G7, FETUB, H2AC7, TUBB, APOB, BTD, CFD, CCHCR1, ITIH3, SART3, GALNT13, LRRK2, AHSG, IDE, RUMY1, CCDC177, FNBP1L, APOM, PLEKHG1, DOP1B, APOA1, CTTN, CHMP4C, PSMA5, PLXNA3, NSL1, F13A1, SERPINC1, TFRC, FGG, OSMR, HRG, CLEC3B, IGFBP5, RBP4, TTR, EME1, CA2, DSG4, KIF27, AGT, LAP3, VTN, CSMD1, PRG4, DSP, DYM, CTSA, PF4, ANPEP, CNTRL, PRKG2, KLKB1, POLA1, SMCHD1, C2, ZNF248, TAF2, ABCC5, APOC3, SAFB2, TALDO1, AFM, THBS1, ABHD14B, ANK1, OSBPL6, ENO1, NFATC2, CFP, APC2, KLHL8, F10, C1QB, FCGBP, MGAM, A1BG, ZMYM4, RRP1B, ACTG1, PLEC, H1-3, APOE, LUM, CEP104, C8A, TTN, ADAM15, PDE4DIP, APOH, BST1, SMURF1, PROS1, LRRC9, TGM3, CPN1, SERPINA7, LBP, COL6A3, SERPINA5, SELENBP1, LRRC15, PGLYRP2, AP1B1, APOD, LMNA, PSMA3, CDH13, CAP1, LRP2, SERPINA10, SAMM50, DHX37, LRRC17, AVL9, IFT140, WDR47, FLG2, CDSN, BTBD9, APOA2, FBP1, NUP155, MOB3B, SNX25, KCTD19, PHYHIPL, FBLN1, ALB, F13B, CFAP74, DNM1, NSD3, RASGRF1, AASDH, TGM1, PDE3A, ALKBH1, ALOX5, ICOSLG, BLMH, BLTP3B, G6PC1, SETBP1, APOA4, ARG1, ALMS1, CCDC89, SERPING1, GPX3, PON1, DSG1, PSMB2, MST1, PLEKHM1, MAN2B1, LRG1, CDH19, TBC1D23, MROH6, BROX, TCN2, DPEP2, C1S, SERPINB5, CASP14, TF, PTPRC, NR1D1, ITIH4, F12, CRABP2, SERPIND1, DNAH17, BRIX1, AFG3L2, KPNA5, ERCC6, GAPDH, PLA1A, DNAH2, PKN3, PSMA1, PEPD, INTS4, PSMA6, FABP5, PPIA, CDH5, HCFC1R1, CTNNBL1, EPG5, GPLD1, XIRP2, TRPM4, C7, CPB2, A2M, CABYR, BTAF1, VDAC1, SYNCRIP, ATRN, HPX, TICRR, SYNGAP1, NCAM1, NACA, JHY, GOLIM4, PSMA4, MBIP, SERPINF1, GOT2, ABCA13, ASB2, C1QA, IGFALS, VNN1, NEK5, GC, MASP2, F9, KNG1, FSIP2, C2CD2L, TRMT11, LARP6, ECM1, FGA, AZGP1, TNXB, OMD, ZNF804A, PSMA7, SHANK1, F5, VWF, SERPINF2, RPS27A, VCL, MYCBP2, ANKRD11, IGF2R, ITIH2, LCP1, ZNF638, C5, SRSF7, POGZ, COL6A1, GSN, FBXO3, AHNAK, AMBP, C4BPA, C6, PHKA1, OAS2, SKA1, SUSD1, C9, HEPHL1, PROC, VDAC2, SERPINB13, GHR, INPP5B, FAM78B, NCAPH, TBC1D5, PLG, MASP1, HABP2, LDHB, EXOC3L1, TXNL4B, IQSEC2, MACF1, DSC3, RND3, COLEC11, F2, C1QC, SFN, MYO7A, PKP1, DSC1, PCOLCE, SHBG, HSPA8, SELENOP, MANSC1, CD44, IGFBP2, FZD6, RYR1, CP, HIVEP1, NTN4, JUP, SERPINB12, CDK5R1, THBS4, CD14, GGH, IFT172, DRP2, HGFAC, GRK7

Column: 12953_2017_119_MOESM6_ESM.xlsx-Input_of_379_Ovine_Mascot_IDs-Gene_names; 12953_2017_119_MOESM4_ESM.xlsx-Mascot_IDs-Gene_names
Genes (340): BTAF1, GRK7, SNX25, AFM, PF4, FGA, FAM78B, DHX37, MYO1B, TGM3, AZGP1, GALNT13, SLC7A4, AFG3L2, OTOF, LRRC15, PLA1A, LRR1, TNXB, F9, NSL1, ITIH3, CFP, APOD, JUP, TICRR, SERPINF2, F2, CHI3L1, C7, POLA1, IGFBP2, AHSG, ABCA13, CNTRL, TAF2, SOD3, C2CD2L, C9, SERPINC1, CFAP74, SHANK1, MBL2, PON1, FZD6, IGFALS, KCTD19, TBC1D32, MGAM, ABHD14B, ZNF804A, PHKA1, MASP2, FCGBP, LRG1, CD14, LDHB, C8B, IFT140, SERPING1, MAN2B1, MACF1, G6PC1, RRP1B, CDH13, GPX3, MOB3B, HCFC1R1, MBIP, ABCC5, SFN, TRPM4, VPS9D1, NR1D1, ZNF248, MANSC1, NTN4, AHNAK, DSC3, PLEC, DSG1, FGG, FABP5, ITGA6, CTNNBL1, LRRC9, TMEM62, F12, PSMA7, SERPINB13, CEP104, CFI, NCAM1, TXNL4B, IFT172, SERPINB5, MROH6, OAS2, CCDC177, PLTP, HABP2, C1QC, TUBB, DOP1B, F5, TALDO1, CDH19, BLMH, APC2, SYNGAP1, OSBPL6, ZMYM4, ANKRD11, GGH, KLHL8, APOA1, SYNCRIP, APOF, ARG1, SUSD1, CABYR, JCHAIN, VDAC2, SELENBP1, CTSA, FLG2, DSP, POGZ, FSIP2, MASP1, CTTN, LAP3, SMCHD1, CCHCR1, C1R, ACTG1, C8A, ANK1, SART3, TF, TTR, CDH5, F13A1, PIGR, ECM1, APOB, ADAM15, PPIA, NOX1, HRG, C2, ORM1, ZNF638, ASB2, KNG1, C1QB, RASGRF1, INTS4, NUP155, EPG5, OSMR, PLEKHG1, IGF2R, AMBP, TBC1D23, BTD, APOA2, CLEC3B, PRG4, AASDH, TGM1, PRKG2, MST1, GHR, COLEC11, CWC22, TFRC, BRIX1, RND3, SAFB2, SMURF1, KLKB1, ENO1, AP1B1, HEPHL1, OMD, GC, THBS4, A1BG, SELENOP, MYO7A, APOA4, SHBG, BST1, PSMA5, FBP1, XIRP2, PROC, GOT2, CDK5R1, PGLYRP2, EXOC3L1, HPX, HSPA8, GOLIM4, SERPINB12, DRP2, BROX, RPS27A, ALKBH1, TTN, ITIH2, XPO1, PCOLCE, LMNA, RUMY1, LRRC17, H2AC7, CHMP4C, PLG, DYM, CP, SAMM50, LUM, CA2, GSN, PSMA3, PLEKHM1, SERPIND1, MYCBP2, ALB, LRRK2, IQSEC2, ASPRV1, NCAPH, SETBP1, PSMA4, RBP4, VWF, DSC1, A2M, SKA1, THBS1, PHYHIPL, INPP5B, LCP1, ITIH4, GAPDH, DNAH17, F10, CSMD1, EME1, ATRN, C1S, PLXNA3, CRABP2, SERPINA7, KIF27, COL6A1, HGFAC, SERPINF1, FETUB, PSMA6, VCL, C6, H1-3, PROS1, CPB2, GPLD1, NSD3, LRP2, APOM, PTPRC, PDE4DIP, RYR1, CCAR2, ADIPOQ, CCDC89, PEPD, PDE3A, TBC1D5, IGFBP5, C4BPA, JHY, PSMB2, SERPINA5, CPN1, ANPEP, CRP, VDAC1, TUBA4A, ERCC6, CDSN, ALMS1, CENPC, ALOX5, ICOSLG, APOH, NEK5, LARP6, COL6A3, TTC28, SERPINA10, KPNA5, CASP14, BLTP3B, NFATC2, CD44, DNAH2, FNBP1L, SERPINA1, DNM1, AGT, PKP1, PLA2G7, CAP1, TCN2, AVL9, NACA, FBLN1, F13B, WDR47, HIVEP1, CFD, BTBD9, TRMT11, DSG4, C1QA, FBXO3, PSMA1, VTN, LBP, IDE, VNN1, PKN3, APOE, C5, DPEP2, APOC3, SRSF7

Column: 12953_2017_119_MOESM4_ESM.xlsx-ProteinPilot_IDs___Sequences-Gene_Names
Caption: digestion using a sheep-only UniProtKB database optimised for PeptideShaker Software were as follows: ProteinPilot™: 2**4**  Protein identifications by ProteinPilot™, Mascot and PeptideShaker search engines from searching a composite of the first, second and third digestions sheep serum protein data using an Ovis aries only UniProtKB protein sequence database. This 3-sheet Microsoft® Excel™ file contains the details of protein identifications of a composite search of all the sample data from the three workflows (first, second and third in-gel and in-solution digestion) using an Ovis aries only UniProtKB database optimised for PeptideShaker Software. The tab details are as follows: ProteinPilot_IDs_ + _Sequences = 245 ProteinPilot™ protein IDs complete with peptide sequences; Mascot_IDs = 379 Mascot protein IDs and PeptideShaker_IDs = 133 PeptideShaker protein IDs. (XLSX 170 kb)
Genes (187): H2AC21, FN1, DSC3, SLC7A4, CDH13, H2BC3, HSPA8, SERPINA10, CFH, FGA, ASPRV1, MACROH2A2, TGM1, LAP3, CDH5, APOA1, C1QA, HPX, SERPINA5, CLEC3B, RPS27A, MAGEE2, AFM, AGT, PIGR, ALDOA, CRP, BST1, C4A, VDAC1, TUBB1, RBP4, HKDC1, SKA1, PLTP, C1S, MXRA5, PGLYRP2, PEPD, APOA2, LBP, TUBA4A, SERPINF2, CPB2, APOA4, DSG4, LRRC15, SYNE2, MASP2, CFP, PSMA6, PROC, APOD, FGG, AHSG, SERPINB12, VTN, C2, CAP1, GPLD1, APOH, VNN1, CP, SFN, ALB, PROS1, VCL, C8A, LRG1, SELENBP1, C3, C1R, FBLN1, MBL2, A2M, MGAM, SERPINF1, ECM1, CASP14, JUP, APOE, APOC2, PSMA8, THBS4, DSP, ORM1, PON1, CSN2, PCOLCE, KLKB1, VWF, C5, CHI3L1, COL6A3, THBS1, CFD, DSG1, IGFALS, LDHB, LRP5, C4BPA, DSC1, SOD3, CA2, C1QB, PRAM1, POGZ, F13A1, AHNAK, MASP1, ITIH2, A1BG, SERPINA1, F9, C8B, ITIH4, CDSN, SERPINC1, RBM26, SUSD1, ITIH3, CROCC, TFRC, PLEC, SERPINB13, SLC9C2, HRG, HABP2, DDX4, COL6A1, PSMA4, PTRH2, BLMH, LUM, APOF, CD14, ATRN, SERPING1, APOB, C6, CPN1, SPRR3, KNG1, GSN, H2BC15, F12, PSMA1, LCP1, GC, SERPIND1, FLG2, ANPEP, C7, JCHAIN, F10, FAM3B, BTD, C1QC, PGAM4, SHBG, F5, TGM3, FABP5, PRG4, F13B, AMBP, ITIH1, HGFAC, F2, TF, PLG, PKP1, TTR, CFI, ACTB, H1-3, FETUB, SERPINA7, C9, APOC3, GABPB2, PPIA, PF4, FCGBP, IGF2R, EVPL, AZGP1

Column: 12953_2017_119_MOESM4_ESM.xlsx-PeptideShaker_IDs-Gene_Name
Genes (104): CFB, F2, HGFAC, C3, SERPINA7, F5, JUP, C4BPA, IGF2R, C9, HRG, PF4, CDH13, APOE, SERPING1, PROC, C2, HPX, C7, C1QB, MASP2, A2M, APOD, F12, FCGBP, F9, FBLN1, APOC3, RBP4, MBL2, CPN1, PON1, CP, SERPIND1, C6, LBP, APOB, SERPINF1, AZGP1, KNG1, C1S, PEPD, IGFALS, CFI, GC, KLKB1, A1BG, JCHAIN, VNN1, F13A1, LRG1, PGLYRP2, ITIH1, LDHB, CFD, SHBG, CFH, APOA1, FETUB, THBS1, ORM1, CRP, F10, C4A, ANXA2, ITIH2, SERPINA5, TFRC, C1R, C1QA, ATRN, PROS1, F13B, CA2, C8B, SLC7A4, SERPINF2, DSP, PRG4, BST1, ALB, FN1, APOH, FGG, C1QC, TF, VTN, C5, AGT, DSG1, AMBP, AFM, ECM1, ITIH3, APOA2, ITIH4, SERPINC1, LUM, TTR, APOA4, UBA52, COL6A1, PLG, AHSG

Column: 12953_2017_119_MOESM2_ESM.xlsx-All_1st_In-gel_digestion_IDs-Gene_Names
Caption: results of the first, second and third in-gel digestions are presented in Figs. 1, **2**  Protein identification results from using ProteinPilot™ to search a composite (Bos taurus, Ovis aries and Carpra hircus) UniProtKB protein sequence database of serum samples derived from the first, second and third in-gel and in-solution digestion with a results quality of FDR ≤1%; ≥ 2 peptides for the highest scoring member of the protein group to be considered confidently identified. Each tab contains a list of protein IDs based on the quantity of protein loaded (μg), digestion workflow or sample conditions as follows: 1st_In-gel_digestion_2 μg = first in-gel (2 μg); 1st_In-gel_digestion_10 μg = first in-gel (10 μg); 1st_In-gel_digestion_22 μg = first in-gel (22 μg); All_1st_In-gel_digestion_IDs = all first in-gel samples; 2nd_In-gel_digestion_100 μgGelA = second in-gel digestion of Gel A (100 μg); 2nd_In-gel_digestion_50 μgGelA = second in-gel digestion of Gel A (50 μg); 2nd_In-gel_digestion_50 μgGelB = second in-gel digestion of Gel B (50 μg); 2nd_In-gel_digestion_100μgGelB = second in-gel digestion of Gel B (100 μg); 2nd_In-gel_digestion_50μgGelB = second in-gel digestion of Gel B (50 μg); All_2nd_In-gel_digestion_IDs = composite of all second in-gel digestion samples; 3rd_In-gel_digestion_200μg = crude serum protein of the third in-gel digestion (200 μg); 3rd_In-gel_digestion_100μg = crude serum protein of the third in-gel digestion (100 μg); 3rd_In-gel_digest_100μgx2CrudeI = crude serum protein with a protease inhibitor (Roche) of the third in-gel digestion (100 μg × 2); 3rd_In-gel_digest_100μgx2AcePPT = acetone precipitated serum protein without a protease inhibitor of the third in-gel digestion (100 μg × 2); 3rd_In-gel_digest_100μgx2No_I = crude serum protein without a protease inhibitor of the third in-gel digestion (100 μg × 2); All_3rd_In-gel_Digestion_IDs = composite of all third in-gel digestion samples; All_In-gel_digestion_IDs = all in-gel digestion workflow; 1st_In-solution_digestion_10 μg = acetone precipitated serum protein from the first in-solution digestion (10 μg); 2nd_In-solution_digestion_20 μg = crude serum protein from the second in-solution digestion (20 μg); 3rd_In-solution_digestion_100μg = crude serum protein from the third in-solution digestion (100 μg); All_In-solution_digestion_IDs = all in-solution workflow samples; All_Proteins + Peptide_Sequences = 274 protein IDs and peptide sequences of the entire in-gel and in-solution digestion experiments. (XLSX 423 kb)
Genes (78): GSN, CFI, FCGBP, CFH, A2M, C8A, C1R, TTR, APOA1, GC, IGFALS, MBL2, F5, SLC7A4, FN1, C6, LUM, ALB, C5, PON1, IGLL1, SHBG, DSP, VNN1, ITIH3, C9, SERPINC1, PROS1, APOD, IGL, SERPINA5, ECM1, IGK, AHSG, AMBP, C2, C7, JCHAIN, ITIH4, HPX, AFM, C3, CLU, APOH, C1S, AZGP1, TFRC, SERPING1, SERPINF2, TF, GABPB2, JUP, FETUB, CP, A1BG, CRP, KNG1, CPB2, SERPINF1, SERPINA1, C1QB, F2, F13B, ATRN, HRG, KLKB1, SERPIND1, C8B, CD5L, C1QC, SERPINA7, ITIH1, AGT, CPN2, APOA4, C4BPA, ITIH2, VTN

Column: 12953_2017_119_MOESM2_ESM.xlsx-All_2nd_In-gel_digestion_IDs-Gene_Names
Genes (164): BST1, TF, THBS1, LAP3, F10, SERPINC1, KLKB1, C5, PRG4, SERPINF2, ECM1, SELENOP, JCHAIN, IGFALS, CTSD, AZGP1, APOD, DDX4, F9, C8B, F13A1, CFD, DSC1, ITIH2, LRRC15, PSMA8, VTN, PLEC, DSG4, RBP4, FETUB, FN1, SERPIND1, AOC2, SELENBP1, CDSN, A1BG, ATRN, CDH13, PROC, SLC7A4, C6, F2, H1-4, CD14, AOC3, APOB, ITIH4, APOC2, C7, CYP4B1, ITIH1, SFN, PON1, FGA, KPRP, LUM, F13B, C1QC, KNG1, SERPINF1, PLA2G7, C4BPA, PSMA4, AHNAK, BTD, C3, CRP, KIF5C, CROCC, F5, APOA2, SERPINB13, SERPINA1, LRG1, VCL, HSPA8, C1QA, C4A, THBS4, LDHB, JUP, TFRC, APOA1, TXN, AFM, ACTB, C8A, HPX, FCGBP, MASP1, CLU, PLTP, PEPD, TGM1, SERPING1, C2, PSMA6, AMBP, F12, PLVAP, AGT, DSG1, C8G, SERPINA6, CPN1, APOH, PROS1, PSMA1, TTR, IGLL1, CPN2, TUBA4A, ACTC1, CP, APOE, KRT38, APOF, IGF2R, HGFAC, HRG, IGL, C1R, C1S, CFI, ITIH3, APOA4, SOD3, GC, SERPINA5, A2M, IGK, CFH, HABP2, CDH5, FGG, VNN1, TGM3, GPLD1, HMCN2, VWF, VDAC1, GSN, AHSG, UBB, ALB, PGLYRP2, SHBG, C1QB, C9, PGAM1, MASP2, COL6A1, H2BC21, PCOLCE, PKP1, SERPINA7, FABP5, PLG, SPRR3, ANPEP, CD5L, DSP, ASPRV1

Column: 12953_2017_119_MOESM2_ESM.xlsx-All_3rd_In-gel_digestion_IDs-Gene_Names
Genes (115): SERPINF1, C1S, SERPINF2, ALDOA, POGZ, TFRC, VNN1, CA2, PON1, APOA1, C8B, AGT, GSN, CFI, MAGEE2, CFP, SERPINA5, SHBG, THBS1, APOA4, IGL, LDHB, SERPIND1, BST1, FCGBP, BTD, ATRN, CRP, LRG1, ALB, AOC2, C1R, SERPINA1, CPN2, ACTC1, AFM, A2M, ACTB, ITIH4, CFH, IGFALS, ITIH2, LBP, C2, VTN, AHSG, SERPINA10, APOA2, ECM1, SELENOP, C1QB, CD5L, APOH, AMBP, HRG, TTR, C6, LUM, CD14, F13B, FETUB, C5, C9, GC, C7, CLU, F13A1, MASP2, CPN1, F12, HPX, JCHAIN, C1QC, LTF, F10, PROC, PLTP, ITIH3, VCL, IGLL1, SLC7A4, PROS1, SERPING1, KNG1, SERPINA7, FN1, KLKB1, CHI3L1, SERPINA3, AZGP1, C8A, C3, C4A, A1BG, PLG, APOE, ITIH1, C1QA, PGLYRP2, SERPINC1, F2, HABP2, RBP4, CP, MASP1, MBL2, TF, HELLS, HP, APOB, C4BPA, F9, APOD, F5, AOC3

Column: 12953_2017_119_MOESM2_ESM.xlsx-All_In-gel_digestion_IDs-Gene_Names
Genes (176): AHSG, H1-3, FCGBP, ASPRV1, DSG4, VCL, TFRC, IGK, MAGEE2, LBP, SMTNL2, CROCC, IGL, LRRC15, APOA2, C5, DSP, C7, CPB2, CFH, COL6A1, DSG1, CFD, PGAM1, SERPINA1, PSMA6, H2BC21, JCHAIN, SFN, IGF2R, APOA4, SERPINA6, SYNE2, SERPINA7, PCOLCE, C1QC, VDAC1, C1S, SERPIND1, CHI3L1, AZGP1, F2, HPX, ACTB, DSC1, CFP, APOB, PSMA4, SELENOP, KLKB1, CPN1, FN1, RBP4, GC, SPRR3, F10, CD5L, TGM3, THBS4, SERPINF1, APOH, MBL2, C8G, ALB, TF, F5, C8B, CPN2, C2, C4BPA, VTN, SERPINC1, GPLD1, PLA2G7, ACTC1, CTSD, TXN, PSMA8, F9, BST1, CFI, TTR, VWF, SELENBP1, LAP3, PROS1, CDH13, CA2, C6, ATRN, F13B, MASP2, GSN, AOC2, HELLS, APOE, SERPINF2, AHNAK, KPRP, LUM, CP, ITIH3, AOC3, JUP, APOD, C8A, A2M, ANKRD31, FGG, SERPINA5, PGLYRP2, THBS1, KNG1, KRT38, MASP1, C4A, HSPA8, PLTP, FGA, ALDOA, C1QB, PKP1, SOD3, VNN1, ANPEP, PLEC, C1R, SERPING1, PON1, CDSN, HRG, ITIH2, CDH5, SERPINA10, COL6A3, PLG, CLU, AMBP, BTD, KIF5C, UBB, PEPD, AGT, PROC, C9, SLC7A4, APOA1, FETUB, AFM, PSMA1, SHBG, A1BG, HABP2, F12, C1QA, APOC2, LDHB, IGLL1, TGM1, CD14, SERPINB13, TUBA4A, PRG4, FABP5, ECM1, CRP, ITIH4, LRG1, C3, F13A1, IGFALS, HGFAC, ITIH1, PLVAP, GABPB2, HP

Column: 12953_2017_119_MOESM2_ESM.xlsx-All_In-solution_Digestion_IDs-Gene_Names
Genes (66): GSN, PF4, SERPING1, C4BPA, APOA4, ITIH3, FN1, CLU, APOA1, CP, KDM6B, APOH, SERPINF1, C8A, HRG, APOD, AHSG, CRP, ITIH4, IGL, SERPINC1, AZGP1, F2, BST1, A1BG, TF, C9, CLEC3B, APOC3, AFM, ALB, FCGBP, AMBP, KNG1, SERPINA1, HPX, C3, APOA2, CFP, AGT, CFI, TTR, SERPIND1, ITIH2, C7, ITIH1, IGLL1, APOE, FETUB, LUM, SERPINF2, C1S, C5, THBS1, JCHAIN, C6, FBLN1, HP, PROS1, RBP4, C2, GC, CD5L, PON1, ECM1, A2M

Column: 12953_2017_119_MOESM2_ESM.xlsx-All_Proteins_Peptide_Sequences-Gene_Names
Genes (182): AGT, ANKRD31, FCGBP, HGFAC, THBS4, HABP2, PLVAP, FN1, ATRN, LUM, C1R, UBB, DSG1, BST1, C3, PGAM1, COL6A3, FGA, SERPINA1, ALDOA, APOB, C8B, C8G, APOD, CD14, CDH5, PLTP, C8A, F9, VDAC1, CPN2, CLU, AMBP, IGF2R, C1QA, PSMA6, APOA2, TGM3, CD5L, SERPINC1, F10, CFH, APOA4, GABPB2, TGM1, H2BC21, VNN1, CRP, SELENOP, SERPINA6, C1QB, A2M, PLEC, PCOLCE, AZGP1, APOC3, SERPINB13, SYNE2, C1QC, LBP, PGLYRP2, CPB2, TTR, F5, C4BPA, ITIH2, C7, PSMA1, TUBA4A, C4A, LDHB, F12, LRRC15, KLKB1, DSG4, FABP5, MBL2, PSMA8, F13B, IGLL1, APOC2, CFP, SERPINA7, SLC7A4, FBLN1, C1S, HELLS, SHANK1, CP, ITIH4, CLEC3B, C9, VWF, ITIH1, APOA1, ACTC1, HPX, PSMA4, KIF5C, RBP4, SERPINF1, TXN, IGL, ECM1, CTSD, KPRP, GSN, AOC2, IGK, JCHAIN, PON1, HP, CPN1, CHI3L1, TF, A1BG, VCL, LAP3, JUP, C2, ALB, PLG, PF4, SERPING1, H1-3, BTD, FETUB, SERPINA5, C5, GC, HMCN2, FGG, KNG1, PROS1, LRG1, AHSG, ANPEP, MASP2, SMTNL2, PLA2G7, SFN, APOH, CFI, HSPA8, MASP1, IGFALS, PKP1, VTN, SERPIND1, APOE, SERPINA10, CDH13, THBS1, CA2, KRT38, F13A1, CROCC, SHBG, AFM, COL6A1, AOC3, F2, SELENBP1, DSP, DSC1, CFD, SOD3, ASPRV1, ITIH3, PROC, CDSN, TFRC, ACTB, C6, PEPD, GPLD1, SERPINF2, SPRR3, PRG4, HRG, MAGEE2, AHNAK
